Paper: PMC5607285
Source: Rummagene, which extracts columns of genes from supplementary tables. Genes are given as human symbols even where the study used another organism, and not in the table's order.

Column: 41598_2017_12335_MOESM11_ESM.xlsx-Type_2_diabetes-Nearest_Gene
Caption: = 6.62 e-05 were significantly enriched in distal βTC6 peaks (Fig. 4b,c; Supplementary Table **S10**)  Supplementary Table S10
Genes (25): ARAP1, C2CD4A, CDKN2B, CDKN2C, EXOC6, GLIS3, HHEX, INAFM2, KCNJ11, KCNK16, LETMD1, MAEA, PCBD2, PLEKHA1, RNF6, SLC16A13, SMG6, TP53INP1, TRMT9B, UFSP1, WFS1, ZBTB14, ZFAND3, ZFAND6, ZMIZ1

Column: 41598_2017_12335_MOESM11_ESM.xlsx-Fasting_glucose_traits-Nearest_Gene
Caption: = 6.62 e-05 were significantly enriched in distal βTC6 peaks (Fig. 4b,c; Supplementary Table **S10**)  Supplementary Table S10
Genes (6): CRY2, DGKB, FADS2, G6PC2, GLIS3, SLC2A2
